Paper: PMC12884755
Gene lists read by software from the paper's tables and supplementary files (Rummagene). Names were converted to human gene symbols, whatever the organism studied; row order is not kept.

Column: ADVS-13-e14130-s003.xlsx-Supplementary_Table_10-Unnamed_1
Genes (21): AIF1 ATP6V1G2 BTN2A1 CDSN DDR1 DXO FAP GCA HLA-E ICAM3 IL12B IL23R ITCH KLKB1 LTA LTB PLAU PRSS53 PRSS8 RIGI STAT3

Column: ADVS-13-e14130-s001.pdf-1-Unnamed_0
Genes (13): AIF1 ATP6V1G2 BTN2A1 DDR1 DXO FAP ICAM3 IL12B KLK1 LTA LTB PLAU PRSS53

Column: ADVS-13-e14130-s001.pdf-2-Proteins; ADVS-13-e14130-s001.pdf-4-Unnamed_0
Genes (15): AIF1 ATP6V1G2 BTN2A1 CDSN DDR1 DXO FAP ICAM3 IL12B KLK1 LTA LTB PLAU PRSS53 PRSS8
